Paper: PMC6989329
Source: Rummagene, which extracts columns of genes from supplementary tables. Genes are given as human symbols even where the study used another organism, and not in the table's order.

Column: Vetworld-12-2036.nxml--Interacting_protein
Caption: chaperones and also found to be participated in signal transduction and cell cycle regulation (**Table-3**)  HSP70 interacting proteins during cell cycle regulation and signal transductionHSF1DNAJB1DNAJB6HSP90AA1BAG3HSP90AB1LOC783577DNAJC7BAG1DNAJC2
Genes (9): HSP90AA1, DNAJB6, BAG1, DNAJC7, BAG3, HSP90AB1, HSF1, DNAJC2, DNAJB1
